Paper: PMC9409363
Source: Rummagene, which extracts columns of genes from supplementary tables. Genes are given as human symbols even where the study used another organism, and not in the table's order.

Column: ijms-23-09356.nxml--Cholesterol_Transporters_and_Receptors
Caption: transporters and receptors potentially involved in cholesterol processes in the brain is summarized in **Table 1**  Cholesterol transporters and receptors potentially involved in cholesterol efflux and uptake processes in the brainSR-BIABCA1ABCG1ABCG4ABCA7LDLRLRP1VLDLRApoER2
Genes (8): ABCA1 ABCA7 ABCG1 ABCG4 LDLR LRP1 SCARB1 VLDLR
